Paper: PMC11169023
Gene lists read by software from the paper's tables and supplementary files (Rummagene). Names were converted to human gene symbols, whatever the organism studied; row order is not kept.

Column: 204_2024_3738_MOESM1_ESM.docx-0-Genes
Genes (5): CXCL8 GAPDH IL1A IL6 TNF
